Source: Rummagene, which extracts columns of genes from supplementary tables. Genes are given as human symbols even where the study used another organism, and not in the table's order.

Genes (9): IL13 IL17A IL4 CCL5 CXCL10 TNF IL5 IL10 IL18
Column: v1.xml-Table_2-Unnamed_0; v1.xml-Table_3-Unnamed_0

Paper: PMC6904424
